Paper: PMC5225372
Gene lists read by software from the paper's tables and supplementary files (Rummagene). Names were converted to human gene symbols, whatever the organism studied; row order is not kept.

Column: JIR2016-4325463.nxml--Specificity; JIR2016-4325463.nxml--Reactivity
Caption: 20, MMP-12 (1 : 20), TIMP-1 (1 : 20), and TIMP-2 (1 : 50) (**Table 1**)  Primary antibodies used in the studyElastinFibrillin-1MMP-2MMP-7MMP-9MMP-12TIMP-1TIMP-2
Genes (5): MMP12, MMP2, MMP7, MMP9, TIMP1
